Paper: PMC4307362
Gene lists read by software from the paper's tables and supplementary files (Rummagene). Names were converted to human gene symbols, whatever the organism studied; row order is not kept.

Column: ijcn-8-001.nxml--Gene
Genes (10): DCAF17, CP, WDR45, COASY, FA2H, FTL, C19orf12, ATP13A2, PLA2G6, PANK2
